Gene lists read by software from the paper's tables and supplementary files (Rummagene). Names were converted to human gene symbols, whatever the organism studied; row order is not kept.

Genes (12): DRD2 ENO2 INSM1 NCAM1 RGS9 SHISAL2B SSTR1 SSTR2 SSTR3 SSTR4 SSTR5 SYP
Column: ijms-23-13503.nxml--Antibody
Caption: either anti-CgA, anti-NSE, anti-NCAM1, anti-INSM1, anti-SST, or anti-serotonin antibody overnight at 4 °C (see **Table 1**)  Antibodies usedFAM159BHPA011778FAM159B-FITC conjugatedCgANSESYPINSM1NCAM1SerotoninSST14/28RGS9D2RSSTR1SSTR2SSTR3SSTR4SSTR5Alexa Fluor 488-conjugated anti-mouseAlexa Fluor 488-conjugated anti-ratAlexa Fluor 488-conjugated anti-rabbitCy3-conjugated anti-rabbitperoxidase-conjugated anti-rabbit

Paper: PMC9655893
